Paper: PMC6288942
Source: Rummagene, which extracts columns of genes from supplementary tables. Genes are given as human symbols even where the study used another organism, and not in the table's order.

Column: 12935_2018_Article_701.nxml--Gene
Caption: Master Mixes (Thermo Fisher). The oligonucleotides used as PCR primers are listed in Table **2**  Primer pairs used for real-time PCRTRIM14VEGFMMP2MMP9GAPDH
Genes (5): TRIM14, VEGFA, MMP2, GAPDH, MMP9
